Gene lists read by software from the paper's tables and supplementary files (Rummagene). Names were converted to human gene symbols, whatever the organism studied; row order is not kept.

Genes (5): GSTA2, GPX5, GSTA4, GPX4, GSTT2
Column: v1.xml-TABLE_2-Gene

Genes (6): GPX5, GPX2, GSS, GSR, GSTM3, GSTM4
Column: v1.xml-TABLE_3-Gene

Paper: PMC4598273
